Source: Rummagene, which extracts columns of genes from supplementary tables. Genes are given as human symbols even where the study used another organism, and not in the table's order.

Genes (5): KRT1 KRT3 KRT4 KRT5 KRT7
Column: hohen-39-81.nxml--Code
Caption: experience concerning ACP practice. The characteristics of the key informants are listed in Table **1**  Characteristics of Key InformantsK1K2K3K4K5K6K7K8

Paper: PMC7934328
